Gene lists read by software from the paper's tables and supplementary files (Rummagene). Names were converted to human gene symbols, whatever the organism studied; row order is not kept.

Genes (190): HGS HNRNPC NUP153 PPIL4 PSMD8 MYC USO1 SLC12A3 COG8 CBR4 TUBA8 CDC16 H3C8 PYGB MUC3A ERBB4 EIF3F JUP CHST11 AS3MT UBE2D1 ARFGAP3 HLA-DQA2 FOS PSMD11 PPCDC GPC2 PSMA3 FBN1 DNM3 EIF4A3 CACNG2 SMARCA4 NPHP4 PAPSS1 RPL35A PSMB9 RPS19 S100A1 PEMT SYF2 POU4F1 CDK6 PSMB4 GPD1 IFNA16 ADAM17 RPL35 MAPK11 KDELR2 AFF4 PIK3CA SMC1A IKBKG TGFB1 UBE2V1 LNPEP MDC1 RIPK1 CABLES1 SPOPL ABCA1 THPO SEC13 NDUFV2 RPL17 NSDHL TAAR1 PSMB10 IDE RAD1 POM121 PSMA8 BAP1 PSMD14 PSMD4 PSMD9 FSHB SLC34A1 PSMD12 TLN1 RHOC CASP3 GTF2H1 KLK12 WDR45 PSMD1 MUC1 H2AC12 ADIPOQ RBL1 INPP5D OR4D9 H4C2 RDH10 SLC29A3 CDK1 FASN CSNK1E H2BC3 RPS13 ADCY7 PNRC2 H3C4 RPS6KA3 MTAP VEGFD H4C14 PSME3 CLEC4D SLC25A27 FBXL12 FGF6 HSPA8 SDC1 H2BC15 DYNC1I1 H4C6 PRKACB SLC36A2 PLCB2 CLEC4G MYL12B TOP3A H4C5 UTP4 CXCL16 CYP2B6 MT-CO3 SKIC2 H3C1 MAN1C1 OS9 NID1 MRPS21 SYK RANBP2 HSPA1B LCE3A XRCC4 DEFA1B VWF TRIM33 KCNK18 TGOLN2 RHOV NEK2 H2BC9 ABCA4 PROKR2 ETS2 H2BC26 TNF MTIF3 TYW2 HSD17B2 TRPV2 ODF2 EVL H4C9 TAS2R8 RPS27L CHMP4B PRMT1 USP8 MAD2L1 SLC1A3 CSNK1A1 TET3 RAB33B FGF3 PPP2R1B TMED3 H2AC7 RPL10 PIAS2 JUNB TXLNA CSF2RA UBE2C GRK3 GPX1 UBE2N PSMD6 RB1 HACE1 UBA52 MMP9 APC CDC23
Column: medi-104-e44002-s001.xlsx-Supplementary_table_6-Gene_95

Genes (198): TUBA4B POLR2A PLCB1 RPS4Y2 SLC38A3 RPS6 CHUK PILRA SMC2 TRIM25 TUBA1B RPS27L DENND4A TAS2R10 SSTR5 H3C10 HLA-DQA1 H4C5 UBE2N TIAM1 TUBAL3 PSMC3 COX20 CYP2F1 MMUT FXYD6 GLB1 IFITM3 HAUS3 PSMB3 H2BC26 PPP2R1A CAMKK2 SNRPA1 HSP90B1 NFATC3 IKBKE TUBB4B CADM2 KDM4B GRIP2 LGALS3 H3C8 MFAP2 PDYN EPPIN-WFDC6 PLG KCNJ11 H2BC17 NUP42 RPS23 H2AC7 JMY ADCY6 PIK3C2B APP RPL31 PRKG2 CLCN1 KLKB1 ARHGEF38 TCF7 BOC PTK6 SLC18A3 RPL27 H2AC8 PRR5 RPL7 SLC4A4 PSMB4 NMT2 CABLES2 CRKL NUP205 CLIP1 ACOX3 MAP1LC3A LIG1 GEMIN2 SEH1L UBA52 VIP SRC RNF168 ARFGAP3 RAD23A ESD KRT16 DNAJC2 ATP5MC3 TNFSF12 MRPL45 PSIP1 PPP2CB MRC1 DCTN5 UBE2V1 ACSM4 H4C16 ORC2 NUP85 FGF16 GALE NTRK1 VRK1 H3-3B MOV10 EFNA2 XPOT AAAS FBXL16 CD14 CDKN1B LCE3E USP8 UBE2D1 PEX11A NME1 DAB2 MAPKAPK2 PSMB11 SKP1 H2AB1 WDR20 ORC3 TRPC6 SLC6A6 DYNC1I1 PLCG2 H2BC12L RAD21 CNGA4 RPLP2 AHCYL1 TAOK1 H2AC14 DNM2 DBNL SLC34A3 H2AX IFT46 DHDDS H3C1 NOB1 HSPA1A CSNK2B GLG1 STAR PSMB9 ADAMTSL5 CPSF3 AKT1 SDC2 RHOQ WNT5A DUSP16 BCL2L1 GSPT2 TRPC3 H2AC19 YWHAE SH2D1A H2BC5 APOC2 STIM1 COX14 PTPN11 H4C3 ELK1 PSMB8 CCNA1 PSMD9 OR5B3 NUP54 H2AC15 BTD TFDP1 SMURF2 MRPS2 MMP7 PLAAT5 NRXN2 LRAT CKAP5 DNAJC5 VPS45 PSMC2 DSEL SSTR4 UBB TMX3 H4C9 GGA1 BCL2L11 FBXW11 RAD50 SEC24B
Column: medi-104-e44002-s001.xlsx-Supplementary_table_6-Gene_96

Genes (191): C1GALT1C1 RRAGA PEX14 BTRC ORC4 HAT1 DERL2 RPL18A EPHA6 P3H1 SLC23A1 PIK3R2 PELP1 FCHO2 PANX1 RPL5 H4C12 NUP50 MTMR2 PLCB4 FXYD2 CREB1 KPNA2 H2AC8 NCAPG IKBKG FNTB GTF2H3 CENPS ATRIP VPREB1 NUP43 COL1A2 UBC IFNAR1 GNG13 PMF1 OTULIN BCL2 EPGN H4C1 CTSS ADAT2 H2BC26 SMURF1 CDK8 NMUR2 KIF12 H2AZ2 STK10 FXYD6 RPL30 PSMC2 SEL1L COX5A ACTR8 ATP5PF H2BC12 RPL7A UGT1A5 CTSZ ADSL SLC9A6 CENPN TUBA4B H4C8 H4C4 ARHGEF10 MEF2C IGF2 PSMB3 HDAC2 TRIB3 HPSE2 CDK5RAP2 PSMD6 RNF5 KCNMB2 H4C3 H2AC14 CAMK2D TDG ADCY7 H3C12 CARD11 MUC15 AATF MFSD2A PSMD12 NMT1 LEF1 GNB4 H3-3B SRC HSPA1L RYR1 ATXN3L SLC24A5 SLC2A1 COPG2 MAPK1 PRKCB PSMC5 NRAS USP3 PSMD10 CYP2A13 EGF HPS4 OR10W1 MYD88 PRSS2 DAO SMAD1 PSME3 PSMB9 MMAB AP2A2 ARL2 CTNNBL1 CCKAR POLR2A PSMD2 KIF4A MAPK12 RPLP1 RPS15A LMAN1L SDHD RPS27 H4C9 SEC22B UBE2V1 FGF6 IFITM1 DOCK1 IAPP PSMD5 PSMB7 ADRA2C ATG7 PTGES2 UBQLN2 RAD17 TUBB3 NCOA2 WSB1 OSTM1 MOV10L1 SLC6A11 POMK IDI2 LCE1A RIN1 CDK4 GLE1 GEN1 H2AB1 CCNB1 KCNJ2 RGS3 CACNB3 RANBP2 GTF2F1 PSMC3 RPL14 B4GALT6 ARHGAP27 HUWE1 H4C13 SRGN RPS26 CRH PSMB6 PLAAT4 CLDN22 H2BC3 DVL3 OSM UBA52 ANGPTL4 RPS23 HAUS5 RASAL1 SEM1 CEP162 KRT73 HLA-DRB3 TUBA1A PSMC1 UBE3A
Column: medi-104-e44002-s001.xlsx-Supplementary_table_6-Gene_97

Genes (186): RBBP4 NECAP2 WNK3 MAP1LC3C RABEPK SLC6A12 H2AC7 ADAM17 ABCF1 PTGES RPN2 PSMD14 RPS3 PSMC5 MAPK1 H2BC9 PRKACA DCTN3 ITGA6 DERL1 DENND6A AP2M1 NPFF KRT5 GRIA3 GPHN THBS2 RFC4 S100A9 TUBB4A RHBG TLR4 LGR5 RNF7 H4C4 H3C14 POM121 GSK3A CARD11 PLA2G4F AKT1 IGF2 CHRM3 TP63 SLC16A1 CTSD PTRH2 OR13C4 TMOD3 PSMF1 UBE2V1 ADH5 SLC1A2 MSI1 SLC13A1 H3C13 H4C6 SMNDC1 AAAS PSMD4 PROK2 TAS2R8 MUC7 CD300LF GNG2 RPS26 NUP188 RELA TUBB6 OBSCN CYP21A2 TUBB8 KDELR3 KRT14 CD151 SECISBP2 AP2A1 SEC13 RPS24 ASH2L NUMB SUMO3 LAMA1 CYP17A1 H2BC3 SIRPB1 CDK7 TUBA1C NTF4 NDEL1 LCK SLC4A5 ABRAXAS1 CTSB SMAD3 SPIDR CENPL GABBR1 MUC17 H2AJ CYC1 CDCA8 NUP62 FXYD2 GTF2E1 RPL37A H2BC14 HPSE PLAAT2 H4C2 KDM4B INS CYP7A1 CCL11 RBP3 CALM1 RMI1 ANAPC15 ESR2 KLK1 STAMBP OXT ANAPC2 BMPR2 AHCYL1 B4GALT2 PSMB11 TRAPPC10 H2AC14 UGT1A9 NDUFS3 NME2 SRRM1 ITPR2 TSFM ITGAM SRC PKD2 DVL3 FBXW11 NUP58 ATG4A EIF3K AKT1S1 PSMB7 RPL3 UBE2D3 GNAT3 HLA-DRB1 TNFRSF13B PSMA1 TUBA8 H4C3 OGG1 CCND3 PSMA5 TAS2R7 GLRA3 CYP11A1 RFC5 BTRC ST8SIA2 TUBA3E ABR H4C11 COL5A3 H3C12 KCNJ4 ST6GAL1 H4C5 IKBKG OR10K1 PDGFA SUMO1 DUSP16 SETD9 AHI1 CDKN1B PSMB5 MMP2 HSD17B14 ELL CSNK1D ZNF510 DNAJB6 RPS27A
Column: medi-104-e44002-s001.xlsx-Supplementary_table_6-Gene_98

Genes (183): NOD2 CTNND1 LIN7B PLK1 TAS2R10 RPS11 LCE4A SLC25A29 GNG10 PPP2R5D H2AC18 KLK2 SERINC1 MMP8 NOTCH2 H4C6 PPM1D AARS2 KDM6B KIF5A GABRA6 CLCA2 AKR1A1 PPFIBP1 PSMB3 HSPB1 SPTBN4 RPS27A BRPF1 FAU PSMB8 NUP43 RAB1B HSD17B12 ODF2 NUDT18 SMARCE1 UVRAG PSEN1 SAA1 RAB36 SERPINF2 F13A1 CDC20 NDUFA7 PSMD13 MYH9 UBB RPL37A E2F4 SBF2 SLC14A2 TUBB3 NCOA2 CSNK1D PSMB7 ACHE H3C7 KIFC2 UGT1A1 RAD23B SEC22B DERL2 H2BC17 HSPD1 H3C4 ATP8B1 H4C15 MAPKAPK2 HLA-DRB5 GOLGA1 GNG11 NSF IGF2R IRAK1 RASAL1 PSMB2 LDLRAP1 PSMD6 PSMB4 NDUFB1 PSMA8 CAMK2D BPI HSPG2 CBLB H4C11 NDUFAF6 TUBB2A KLHL2 SIN3A CBLL1 CTSE H4C5 RXFP2 RPL14 RPS17 NUP62 PSMB9 WDR35 H2AC8 MTOR TIAM1 TPM1 TAS2R9 H4C9 DPAGT1 RAC1 SLC6A14 CYP2A7 USP22 CUL5 H3C12 POFUT2 KIF18A ARHGAP35 CPSF4 USP7 CSPG4 USP34 TRPV1 OR1L1 LAGE3 MYC RASA4 ARRB2 H2BC26 PTPN4 HSP90AB1 GYPA CHD4 NEDD8 RBBP7 CCNH OPN1MW CD300E CXCR1 RBM17 CYP1A1 MUC3A HTRA1 IL2RA ESPL1 AGPAT2 CDC26 CEP164 IKBKG SCN11A SCN5A LCE5A LPAR6 PSMA6 GNG3 H2AC16 PRKCG GRIN2B GPR143 H2AC20 AP1M1 RPL12 PSMB10 PSMD5 ANAPC10 ABCG5 ARHGEF7 S100A12 RAPGEF4 H2BC3 GTF2A2 NADSYN1 OR5C1 FMNL3 ZNF506 KCNJ11 WRN HMOX1 WDR48 TLE3 ELOC KLHL42 TNFRSF6B NECTIN3 WDR12
Column: medi-104-e44002-s001.xlsx-Supplementary_table_6-Gene_99

Genes (182): PCDH7 FBXW7 GABRB2 PSMB7 H4C3 NUP98 NRG3 B2M UGT1A8 HDAC3 POLL NUP188 JAK2 CACNA1I ALG14 H2AC8 TCEA1 CHD4 RPL3L GLI2 SLC9A8 AHCYL1 TUBA4B CEPT1 ADH4 RPS10 ACY1 SBF1 GCNT1 ITSN2 FOS IFNA5 INO80D USP9X SYNJ1 H4C5 GPS2 TRPC3 CDK5RAP2 BORA ZC3HAV1 SPC24 H2AC4 NPAS2 IARS1 ZNF385A H3C7 AP1M1 CCNH OR2Y1 UQCR10 ORC5 PRPF38A TF SH2B2 WNT4 CXCL3 DYNC1LI2 H4C14 UBB RPL8 WNT6 UQCRB SLC22A13 UBE2V1 H2BC17 PTCH1 PPP1CB TBC1D10C B4GAT1 H4C4 WBP4 CACNG8 PSMC2 MET TOPBP1 ASPH PGS1 RPS4X TLR1 GRB2 CST3 RPS12 DNA2 ATN1 SLX1B H2AC14 PDGFB MTOR PSMB3 TLE3 GPR65 DDA1 PML RPS27 TM7SF2 POM121C ABCC4 RPL12 ALDH1L1 CAMKK2 KALRN CCNA2 GNG13 TXK BAG4 STX5 PSMD14 WIPF3 ARHGEF18 RPL13A LILRB4 PSME2 HBEGF TAS2R7 FGF9 H3C8 PSMB10 TTR SIGLEC1 SMARCD3 TUBA1A SOX2 HSP90AA1 FBN1 RPL35A LMAN1 FOXO6 NUP205 TP53 RPA3 BLM UBC H4C16 AKT1 B4GALT6 UBA52 PRKAR1B FADS1 TUBB2B TUBB8 RIPK1 PAFAH1B2 NKIRAS2 MAPK3 NUP214 ARF1 GNGT1 SLC41A1 TRPM3 LCE1E GUCY2F DCTN3 LCE2A CD247 DUSP7 PAOX H2BC21 PLA2G1B HSBP1 DYNC2I2 H3-3A H3C15 HLA-DQA1 TSEN15 ADCY8 CALM1 NTS SLC3A1 KLK13 HCRTR1 PPP6C H4C11 GPIHBP1 AGO4 PPP2R5D NSL1 H3C6 ACTG1 CYP1A2 HTR7 PSG6
Column: medi-104-e44002-s001.xlsx-Supplementary_table_6-Gene_100

Genes (176): H2AB1 HNRNPA1 CHST2 BCL9 ATG9A MT4 IFNA16 RFC4 EIF3C TYW1 PARP14 PRKCG TP53 PRKAB1 PHC1 APBB1 B3GLCT CES1 TAB3 AP1G1 H2AC4 VAPA NCOA2 ARF4 KRT26 LILRA5 CNTN2 ODF2 TAB1 ABCB11 ARF3 STAT3 UBA52 CDC5L RBBP4 PHC2 DTX1 PSMB6 RPL11 RPLP0 TULP4 VPS37A H4C4 CNIH3 SLC40A1 VAV2 PGR KLHL5 RAD51B TUBA4A SYT10 ARPC4 PACSIN2 ATP1B1 MCRS1 CD3E H3C6 DPEP3 GINS1 MMUT SEC24D TAS2R9 TIMM8B IGFBP7 CXCL5 DYNC2H1 CENPF MTOR PRMT7 NCBP1 H2BC3 MCF2 COL4A4 AP2A1 ACTB UPF2 IGFBP6 MET CD3G LCE2C FYTTD1 GNAI1 INO80B EZH2 H2BC12 SGO2 CNTRL CCRL2 ESRRA ADM SKP2 UGT1A10 FKBP1A ASB3 NDUFA12 HBEGF ALG2 AURKB KLC3 IRS2 FGG MBOAT1 SPP1 DYNLL2 SLC34A3 VANGL2 PSMC3 RB1 THRSP ABL1 H3C12 PSMB11 SSR1 OR7D4 AKT1S1 SMAD4 NOTCH3 NUMA1 NDUFS2 H3C4 COPS8 KLC4 TTYH2 CEACAM3 APOH TLR3 DCTN3 PPP1R3C PSMD9 SEM1 RYR2 CACNA1E APP RPS4X TLR6 RAB6A SLC2A11 TUBB3 FLT1 RPL23A HDAC3 TSHB LPCAT2 RASGRP4 H2AC8 H2BC13 NDN TGFA TUBA1C RBX1 H2AC19 ANO8 NPR1 RACGAP1 RPS2 PSMB7 H4C13 PARD6G MMP10 RPS26 AGXT2 UACA GLRA1 IKBKG RPL26 POM121C STX1A MUCL1 PRKAA2 H2BC11 MUC7 RASGRF2 WDR19 ZWINT SLCO1A2 UGT1A4
Column: medi-104-e44002-s001.xlsx-Supplementary_table_6-Gene_101

Genes (170): CASQ1 UTP4 SYDE1 MALT1 PCSK9 PSMF1 TBCE CSF2RB H3C14 RCC2 GDF2 TNIP2 RPS8 TUBB2A OR9G1 TRPM2 CIT KCNK9 DYNC1H1 H4C5 THSD4 RGSL1 KLK2 IL5 UBC RPA2 SP1 BSG RAP1B CCNT2 NUP37 PGRMC1 IFT140 CHST1 NRAS CYP21A2 LIN7A H2AZ1 AP2M1 RBBP4 PSMA2 LCLAT1 H4C12 CHUK PRIM2 AGO4 SOCS3 AGPAT1 NOTCH3 DHX9 MEF2C UGT1A3 RPL10A H4C4 HDAC1 RASGRF2 IGF1R H3-4 PROK1 KIF26B RARS1 CCR2 PSMA1 PIP5K1C GABRR1 PSMB8 NDUFA6 MMAA LCE2D FZD5 KRT10 PSMB3 TREML4 CASP6 ADAMTS20 CDK5RAP2 TSN FRK CSNK2B PLEC CYP4B1 PSMD4 CAMK2G LPIN1 TAF6 RPL35 AP1B1 ARPC1A DYNC1LI1 ROBO3 H4C11 HNRNPA2B1 RNF19B NUP93 LOC102723407 RPL29 CTSB UBE2M COX6A1 SOS2 ANAPC16 DENND2C ITSN1 FGA NUP54 GPC3 SUMO2 RACGAP1 ATP5MC1 CLASP2 ALDH1A2 DYNLL1 H2BC21 IFT43 PPP2R1B H4C16 SEC13 ESCO1 CALM1 ARNT2 MIS12 H3C7 H3C11 STX18 EEF1E1 APOB OPN1LW CDC7 ANGPT2 PSMB6 KMT5C GOT1 PSMD8 PPBP H2AC17 RNF168 PSMA5 AKR1C2 RPS27L ZBTB16 GNG11 H4C13 NUP107 SLC17A5 SLC25A6 OR5F1 CBX8 POLE4 GRP PSMB9 RPL23A KCNQ3 MAPK3 PSMD1 RPL37A PLD1 ABR HEY2 SLC38A2 NINL TEAD2 LTBP2 PC PSMD6 FDX2 SPTA1 H4C1 PELI3 CRLS1 PEBP1
Column: medi-104-e44002-s001.xlsx-Supplementary_table_6-Gene_102

Genes (164): OLR1 NOB1 FBXO5 CASK IL2RB PRKAR1B NCR3LG1 SEC16B GCGR H2BC9 UBE4A BRS3 H4C2 OPRK1 B3GALT6 FGB PSME3 MAD2L1 PSMD8 SLC7A8 MRPS7 NDUFV3 WNT9A H3C11 ULK1 ANAPC5 BRAP RYR3 PNPLA8 CCR5 SRSF1 POLR2C ESRRA F2RL3 PSMB2 TGFB3 PSMC3 RLN1 HRH4 MAGT1 PKN1 PSMC6 BUB1 TUBB2B NDUFA13 H2BC12 H3C4 NCAM1 PTPRC KALRN PSMB7 NMNAT1 CDH4 PHOSPHO1 ANK2 DDX39A CCR2 RPS6 LRP12 H2AC4 ADH1C WLS XCL1 H2BC13 H4C1 NUP62 MGST3 SKA2 COG5 H3C7 ARPC5 SCN10A MCM7 BEST4 HLA-DRA ARHGAP25 SLC25A4 AP1S1 FEN1 SDC2 SLC9A6 TCTN3 CLEC7A VAMP2 ABCB1 GPHA2 SPTLC1 NUP43 RPL10A H2AC8 TP53 COPS8 ACTB BRK1 FGF3 UBB RNF185 ACSL1 PSMB3 CDKN2B GSTA1 H2AC18 RPL12 HIPK1 FANCL PDPK1 GTF2F2 ISG20L2 EED TSG101 GHSR ELOC LCE3B KNL1 BTRC ANAPC11 KRT3 CDC25A SOCS1 PPP2CA SAR1B NR2E1 PSMD2 MYH14 TMED10 ACD CTSL TPM3 APOL1 IL5 FBXO2 SLC6A12 VDAC1 NUP35 RPL39 RASGRP1 MAP2K1 HGD PSMA5 CBX4 RAB7A DAG1 ELP3 H2BC14 PSMD6 DNM3 SLCO1B1 ANAPC10 H4C6 CCNT1 MAPK14 PF4 BMP1 PSMB4 RPS23 H3-3A TGFBR1 TRAF6 HNRNPM ACACA SCN9A GNGT1 MYBL2 OR5M3
Column: medi-104-e44002-s001.xlsx-Supplementary_table_6-Gene_103

Genes (168): H3C1 IL1RAP PERP PSMA8 RAB30 XCL2 H2BC15 KIF5B CERS4 H2BC9 RPLP1 CDK1 CDT1 YES1 RPS4X PSMA2 H2BC17 MYH9 GNAI1 IL13 PSMD9 CHRNB3 MED16 NUP58 TGFB2 H2AC4 TOMM6 SYCP1 PMAIP1 H2BC18 VPS28 POLR2E KLHL12 CENPN BIRC5 ATAT1 ZNF830 ATP5F1A ITGB3 COL3A1 KCNA1 KLK12 OR5J2 SUMO1 B3GNT4 CA9 ARNT ESRP2 ANAPC16 ALS2CL SLC19A1 NUAK1 KIF15 TNN TRIM48 RYK RBX1 TMED3 MUC1 PSMC2 RPL23 SLC24A1 CENPL PELP1 SLN B4GALT4 TGFA TNFRSF10D DCTN3 FBXO6 H4C2 BECN1 ICAM3 SLC44A5 ELP2 H3C7 SLC9A5 LAG3 PTDSS2 PSMA3 RAE1 SMG5 EIF4EBP1 GPSM2 SEC16A PSMD7 ADAMTSL2 MUCL1 PPP2R1A NAPRT HAUS2 GSK3B SELL FOXA1 TUBB4B NUP62 H3C14 RPL39 UBA52 KRT12 MAPK7 ACTA1 FGF8 PSMB10 RELA TUBA3C CACNA1S TRA2B UBE2V2 SOX13 H4C4 MAPK1 FGD1 H3C10 RPL22L1 CXCL1 CXCR4 OLAH SLC26A6 RPS6KA3 GNG13 PPP2R5D UBE2D2 PPP2CA COXFA4 CDKN2A AP1M2 AQP6 RPL24 MBD1 SRSF6 TCP1 PPP2R1B RAB7A SHTN1 PDHA2 H2AX KNTC1 RAD51D ALG5 VAMP2 GLA PTPN11 FGF1 MTNR1B H4C16 USP21 VAV2 MYC GATAD2A SLC37A4 TOPBP1 OR8K1 GGPS1 CSPG4 ATP1B1 CD8B AKT1 LMO2 CDH2 CYP2A6 CENPK RPS27A ASIC3 GSTA2 GTPBP2 ARHGEF3 ATRIP
Column: medi-104-e44002-s001.xlsx-Supplementary_table_6-Gene_104

Genes (161): ALDH2 SNRNP27 SELP APLNR AKT1 KIR2DL4 QTRT1 OR10AG1 ARRB1 KAT6A TOMM70 MT-ND6 KRT77 ARPC2 ACTL6A KNL1 CENPM CARM1 SPSB2 KIF6 TAF4 TUBGCP4 KCNK3 H2AC18 PIK3R2 JUND MAPK7 CTSW CASQ1 GPC5 PSMD1 CBX5 FTL LPCAT4 RAB39A MAF HTR2A H3C15 TAGAP PSMC1 JUN UGT1A7 PAK6 ORC5 STON1 CTSG KIF18A SLC41A2 SCN1A MSH6 MUC13 RGS5 FEN1 CSNK1D H2AC4 SH3GL2 EPHX1 SAE1 MEAF6 SQSTM1 HAUS2 FGF16 SELENOI PCCA SF3A1 H4C9 PDGFRB NCKAP1L ADAM9 ST8SIA6 MLST8 ICAM1 TUBB2A RPL23A RPS27A TBP HSP90B1 FMOD SEC22A H4C1 CXCR4 NDEL1 ACOXL RHOT1 FZD6 TUBA4A STUB1 PPP1CC KRT16 CDC20 HBEGF GREB1 POLE3 PITPNM2 PKP1 FBXW9 PSMD14 CDH5 BRCC3 H3C8 FCGR1A RPL32 PSMB6 TSC2 COG1 PSMD12 FDX2 OR5M9 CHD9 MAP2K7 LSS H2BC12L CHRNA6 HLA-DRB5 CEP72 H3C1 PDSS1 RPS29 H3C14 FGF1 CYFIP1 DNAJC3 B3GNT6 H3C6 GAD1 RAB1B TUBB4B HMGN1 TUBB1 MRPS26 CCR1 RPL30 SLC12A1 CEP89 IL1RAPL1 RPL9 SUCLG1 BAG1 MYO1C FGG ADCY9 WDR33 RELA UBA52 TUBA3D RBBP5 NUP35 OPN4 AP4S1 MAOA H3C10 TNKS2 UBB RNPS1 SLC24A4 RPL14 GNG10 NUP37 SLC5A8 ZWILCH CLOCK
Column: medi-104-e44002-s001.xlsx-Supplementary_table_6-Gene_105

Genes (162): ADAT3 PACS1 SYVN1 CSK UBC CAPZA2 MT-CO2 RPS11 H2AX TBL1XR1 ZNF37A ADAM10 MAPK8 ELOB RPS15 RGS16 RPS26 NUP37 UBE2N TERF2IP KIF20A RPS3A NOD2 PSMD4 SNRPC INS SLC12A6 POLH OR4S2 SLC2A8 DLC1 PLG CKAP5 TRAPPC5 SLC6A14 SHMT1 PSMD14 DMC1 BRPF3 ADCY4 SFRP2 TUBA1B IRAK3 BBS9 RAB1A KLHL20 LCE1A EIF2S2 KAZN CTRB1 TMED5 CD209 DCTN5 UBE2E1 PSMD1 NCSTN PLK1 H4C9 TRAF2 OSBPL8 KLC2 SMARCD3 ATP8B2 GSTO1 SCN8A PSMA7 TXNRD1 HADHB RPS24 CHAC2 H2AB1 PDGFRB POU2F1 FGA NFKB2 LRRC41 H2AC14 TYSND1 B3GNT3 HRAS RRAGB IFT172 ARFGAP2 NPY1R PRPF4 CNOT6 SOS2 ERCC3 PTGFR BLK GAPVD1 H2AC7 UGT1A4 PTH RPL28 PPP2CA YWHAZ CNIH1 H4C13 PSMD13 GTF2H4 PSMB6 FDPS H2BC15 CAMK2G UBA52 B4GALT4 FBXO9 H3C15 SLC38A1 HBB NEURL1 CLDN7 CDK5 SRC PLAAT3 MLNR RPS29 RFC4 H4C2 PSMC5 GNG11 H2AC4 ASIC5 TUBB2B B4GAT1 PSMC3 NCR1 ZWINT H2BC12 PARP1 H2AZ2 H4C1 C5AR2 MAD2L2 MUC21 UBE3D CENPO BMI1 H2AC18 PHF21A POLR2H RARA CFL1 ERCC6L SNRPD3 KCND3 CCNA2 PSMA5 PTPN9 OLFM4 CHMP2A CFHR1 MMP1 TUBA3C H2AJ TRPC1 CYP2U1 RPS6KA5 NPY COX18 HS3ST2
Column: medi-104-e44002-s001.xlsx-Supplementary_table_6-Gene_106

Genes (158): ARHGAP12 PPP2R2A PDE3B H3C15 TRAF6 RTP1 PSMD14 FLT3LG H3C14 TUBA1A POLR2D UBB CCNG1 ABHD10 PSMB7 GNB3 KRT14 ANXA1 LCE1B PITPNM3 FBXO30 ATRIP NSUN6 PSMA5 AP2A1 CENPE SRC PSMB8 CHUK CNEP1R1 DOLK GOLGA2 H3C11 RPL39L PSMD2 SULT1A3 CHN2 NPY5R DYNC2LI1 SKP2 CENPK H4C2 PAPSS2 TOP2B ATP6V1C2 RPL37A H4C15 B9D2 SLC31A1 PRKCB H2BC26 UBA52 H2AC14 MUC12 CYP11B1 CTRB2 RPS27A SEM1 DHRS4 PDGFA FGF1 CORIN TRAPPC6B PES1 PSMB5 PDHA1 ITPR3 PRKCI H3-4 PLAT ACTR1A H2BC3 PSMC6 DCAF8 RIN3 PNPLA2 MIA2 PGAM5 GNGT1 NUP153 DLG3 CENPP YES1 LIN7C CDK4 MED14 ARHGEF9 MUC13 GLS ZNF324 KIF4A MT-CYB DYRK1A ARF6 OTUD3 LMNB1 RPL13A COPA APH1B MRPS12 PTK6 CUL2 DBI IHH GPAT3 SLC5A2 CADM1 CENPS GPR17 ARHGEF7 PRKACG H4C1 RPL41 PSMB4 IFT81 NR1I2 NDUFAF2 POLR2H DKK1 SCG2 NPY H3C10 RPL3L HLA-DOA FGF4 SUN2 ACTB EIF4E RHNO1 ADPRS RPL37 SPTBN1 H2BC1 AQP8 AASDHPPT MTHFR PTPN11 PSME3 DCTN2 PPP2R1B NCBP1 RNF146 WRN FADD PSMD7 RPL19 CETP KCNK7 VEGFB SH2D1B PAK3 ITPR2 P4HA1 FBXL4 MARCKS CHST13 SUMO2 CHST3
Column: medi-104-e44002-s001.xlsx-Supplementary_table_6-Gene_107

Genes (159): GRB2 ZNF671 ERCC6 H4C14 PSMB10 TP53BP2 HAUS2 MUC5AC RPS27A TRIP11 RPA2 FDXR MSH5 PSMD1 SLC26A1 PDE1B ANAPC7 MCM5 RPS2 DENND5A SPCS3 IRAK4 DGKH PSMD2 SLX4 UBE2K TRAPPC2L PSMD4 RPS18 CETN2 PPFIA1 SPTBN1 TUBA1B RAD9A CDC25B H2AC18 RPL12 GSK3B FN1 PSMD3 MT-ND2 CENPE HTR1B SEC24D C4A RAD1 PRKAB1 CPT2 EGF KRTAP17-1 H2BC11 WASL SPRR2B SELP NUP210 TAF5L PPIL1 MMP19 KIRREL1 RAPGEF4 ACTR1A RANBP2 IL5RA CLTA CHD3 PDGFRB PEX10 RSPO3 NUP155 H4C1 PSMC3 H3-3B BMI1 H4C2 H4C5 TBK1 AGTR1 MYD88 TUBA1C TFIP11 UGT2A2 KIF27 RPL8 PSMD12 PIK3R1 OR2T1 RAMP3 NBN PTGS1 CAMK2D PSMD6 ARHGEF40 NUP62 PACSIN3 GNGT2 KIF2B BANF1 H2BC9 NKIRAS2 CHUK CD247 COL4A3 RASAL2 H4C6 RICTOR RPL10A TPO CHMP4C PSMA6 SRC ARHGEF3 HLA-DMA NHP2 LAMB2 F2RL2 PFKFB2 ATP2A2 MED12 HRAS TUBB6 B3GALT6 PSMA3 CHMP4A H2BC3 GNAI1 HTR3B RAB6A BAZ2A NFKB2 COTL1 SGSH H2BC1 INO80 CPNE7 UBA52 PARP10 ACACA FBXO44 ESRP1 FBXL5 CTSV UPF3B RPS14 KIF11 SLC22A7 H3C10 H4C3 RPP21 CDK2 OR14K1 SLC6A3 PTS NDUFS4 ADD1 PIK3C2G RNF130 CCNA2 RPL11 JAK2
Column: medi-104-e44002-s001.xlsx-Supplementary_table_6-Gene_108

Genes (157): PSMA1 UNC80 YAP1 CD28 TUBGCP4 PRXL2B GRIK4 RELA PSME1 H3C10 RPL10 GBP5 ISY1 RPS4Y1 CD86 RPS28 CRAT PSMB4 TRMT9B CAMK2G WEE1 IRAK1 H3C12 LAT IZUMO3 ARHGAP42 NEDD1 GPR15 RAD50 UBC RSPO2 GABRR2 MUS81 RPL39 DHFR2 H3C1 KRAS NPPA CHST15 KRTAP22-1 CD3E MLH1 CYP4V2 DYNLL2 PSMB11 PRKAB2 B3GNT9 MARK3 MUC20 H3C15 CHPF NUP88 LIMK1 PNPLA2 XRCC2 ATP5MC1 JUN RPS5 COPS2 KPNB1 UBE2B RPL41 UQCRQ RPS4X H2AC19 PPP2CA TNIP2 RAC2 DCLRE1B CGA UBA52 H2BC17 IFT122 EIF4A3 RPS8 TLE3 FN1 ARL3 PSIP1 MMAA ZNF416 RAB11B INS ACTG1 DYNC1H1 ITGBL1 PSMB6 KLK7 VPS26A CD200 UBE2C NUP85 CDK5 PIK3C3 MIS12 ODC1 HLA-DRA ANK3 ADGRE5 PPP2CB GML VHL MT-ND5 ETNK1 HIF1A TRAF6 SOS1 ANAPC11 CRISPLD2 H1-4 UHRF2 LRP1 SP1 SPTAN1 GNAS UBE2T PLD6 CSNK2A1 RNF43 MAPK3 ABL1 H2BC15 GSTT1 KRT39 F2RL1 A2M THBD SLCO2B1 RPS27 UBB COL10A1 TTC21B OR10P1 DGKQ KIF20B RAN SKP2 SNU13 B9D2 RPL10L RPS27A CHST8 TUBA1A H4C2 H2BC1 PAX3 CASP3 SEC23A H4C5 TUBB6 PSMC2 RBX1 H2AC8 HNRNPD PMVK LNPEP PSME2
Column: medi-104-e44002-s001.xlsx-Supplementary_table_6-Gene_109

Genes (151): HDAC3 ACTR1A TUBA1A MAPRE1 ITCH ALB TAAR5 KIF2B USP33 CPPED1 ARHGEF40 TUBA3E STAT3 CTSZ SIGIRR NCOA1 EGFR DCTN6 TUBAL3 SETDB2 EP300 ZNF586 TMEM86B H4C9 EXT1 ISG20L2 PPP2CA KAT5 ACOT7 UBE2B KLC1 PLCB3 CD3D DYNLL2 PRIM2 NUP50 CENPE UBE2J2 NUP205 GTF2H5 BUB1 NEDD8 SLC25A12 FCGR3A CDKN2A PRKAR2A MMP9 EHMT2 KDM4C CBR1 UBA52 RPL36 UBAP1 CHID1 H2AC8 RPS18 RAP1A GALNT4 CALU CEBPD MTMR6 RXRA FURIN PSME1 CAPZA3 TCF7L2 MCM7 PSMC1 RPL36A H4C4 SLC28A2 COL8A2 H3C6 INTU MT-CO1 SERPIND1 RINL SKP1 PTPN11 PIP4K2B NAGK H4C12 PSMD11 PIK3R1 POM121C SLC6A11 RHOH PSMC2 POLR2F GSN TRPM8 B9D2 PAK1 TRIM32 SDC1 FAM20C TP53INP1 VRK3 OR4K1 FZD3 RPL26 CLDN5 THBS1 CTNNB1 MAN1B1 KCNE3 H2BC26 NUP88 COX6C PSMB6 RCC1 PSMD2 MAP2K1 ITPR2 DCTN1 CYP8B1 TUBA1C OR52W1 SAA1 USP12 RPL36AL RPL23A H4C11 SMURF1 PARP8 GTF2F1 SDC4 KRTAP19-6 RPS29 PSMA5 SLC15A1 KRT35 ALDH5A1 EXOC6 DDB2 AGO4 PSMB11 NLN VPS4A ZCRB1 GRB2 RPL7 ACTB DNM3 GPER1 UGT3A1 ACTL6B SMC4 H2BC12L H2BC11 KCNU1
Column: medi-104-e44002-s001.xlsx-Supplementary_table_6-Gene_110

Genes (153): PRKAA1 KTN1 MIGA1 MRPL34 RDH5 KRTAP6-2 DYNC1I2 P2RX6 RAD23B PSMD11 ABCG8 BCL6 RPS6KA5 PAK2 SLC8B1 ADCY8 AAAS PPARA CLDN6 MLH1 HHIP ADAMTSL1 RPL10A HECTD1 TUBA1C PSMD1 PSMD14 GTF2A1 YWHAE ACOX1 GTF2H4 EXO1 H2AJ KAT7 COPS6 HMOX2 H4C12 CCNE2 SOS1 TUBB1 SHMT2 SEC24A SMARCC2 BBS7 TUBA3C GAS2 ZNF446 AVPR1A F2 UBE2N AKT2 BPIFB2 CXCL8 DLG2 PHLDA1 MGAT5 NMBR MUC20 H4C13 SPON1 TUBAL3 KAT2A H4C4 TPSAB1 UBE2L6 H4C3 SNRPF AURKB CDK7 RANGAP1 NCOR1 YWHAB SLC44A5 BGN KCNE5 NADK2 RBBP4 ITGB3BP IFI30 SFTPA2 TRAPPC9 OR4B1 TOMM70 LAMTOR2 UBA52 CYP39A1 ATP5F1E PTEN GNG4 RTCB SCN2B RAC3 EGFR CDCA5 STARD4 CDKN1A SLC22A2 DVL1 PSMB11 H2AC14 ISLR INCENP AGO2 LCE1C PSMC5 H3C4 GSR MATN4 FBXO21 RPL7A RPL27A DARS1 NAPB EBAG9 CEP70 PCK1 CD300LD E2F1 ITGAM WRN RPL29 DDOST TNF LOC102723407 RPS27A SCD TRPC1 ZNF521 GRM4 RARB UBC PSMB9 RHOD CSNK1D THOC2 PPP2CB H2BC14 PDP1 ADRM1 FBXW2 MT-ND3 DOK5 AMBN SYCE3 MC3R RPS28 GAS6 CHM RPS11 KIF21A PCTP BEX3 THEM4
Column: medi-104-e44002-s001.xlsx-Supplementary_table_6-Gene_111

Genes (144): SNRPD2 ARHGEF10 H3-4 TNKS STX5 TAF3 UBE3A TFDP2 KYNU MT-ND4 SLC35B3 CDK9 MAGOH TRAF3 MMP2 FADD ATP10D MAP2K6 CCNH KIF2C SLC5A6 RPL13 LIG4 KRTAP19-2 H3C11 TCF7L1 NAA30 RPS27A SFTPA2 VWA1 ARRB2 FCER1A DHX38 CEP131 POLR2I AKAP13 UBB ARF4 H2BC15 RPL17 CYP4A11 SHH KIFC2 PSMB5 SNAP23 HS3ST4 H4C15 RNLS EIF4A2 UBE2N H3C7 FXYD4 POLD4 PPIL2 NUP85 TOLLIP SCN4B CAPZB PSMD6 GPC4 RAP1A FBXL8 RASGRF2 PSMB8 NPM1 NCR3 NDUFB6 MVD PELI3 GINS4 ZNF264 TRAPPC2 PYCARD UBE2E1 NEDD1 PIK3R5 RPL32 TUBB3 LPAR4 SOCS1 SIRT5 TUBB4A ACOX1 APIP RPP30 THRB GABRA2 H2BC3 H2BC14 GALR1 AXIN2 OR11H4 TBC1D20 ARFGAP1 COPS5 FXYD3 DLG4 HLA-DPB1 HSD3B7 ACTL6A LPIN2 AGT HDAC5 HTR6 GORASP1 PSMD5 POLR2K OPN5 SETD1B POLE2 ARHGAP21 AREL1 ERCC6 SAR1B PAOX IL7R PITPNB RCC2 POLDIP3 LCK COPG1 PIN1 H4C16 MPI TUBB1 H4C11 RPL39 RPL36A PROS1 SCAI H2BC11 L1CAM PSMA8 EIF2S3 GTF3C1 PDE1A CEACAM8 RPL41 EDN3 ARTN ACTN4 RPL13A PANK1 BSG
Column: medi-104-e44002-s001.xlsx-Supplementary_table_6-Gene_112

Genes (149): DPM3 PEX19 SYMPK RPS18 TRAF6 GPC6 NUP188 FOS ZNF213 CAMK2D RPL22 KIF2B NR3C2 CYP7A1 RPS4Y2 MYC KBTBD7 CDC23 THOC5 TRIM25 ROR2 TRAPPC4 ENPP3 POLR2G SEC13 PDCD11 PSME3 GPR55 POLE3 TUBA8 AP1S2 GIP BRK1 NUP153 ATP5F1C IRF2 H2BC12L PLK4 UBC FOXO3 RPL22L1 TCF12 PSMA6 H2BC9 CDC25A BBS2 KCNE1 NFKB1 EIF3G ANAPC2 MC4R AVP FKBP6 TAF9 MAP2K7 KRT5 HTR2C PPP2R5E PSMF1 IL33R MICB UBE2V2 HABP4 USP25 GAS6 SKA2 RPS29 EIF4A3 SNAP25 OR4D11 CCNE1 MAPK1 TUBA3E GABRG2 MMP3 TECR AREG PSMB10 ZWILCH LINGO1 VPS35L H3C7 PSMC6 DGAT2L6 KRTAP19-4 ITPR1 SLC44A3 PTPRS ALOX15 LELP1 GSTO1 MIA3 ATR CXCL6 ADCY1 HEPH ABCA12 CSNK2B LMO7 TMEM115 PSMD1 H2BC12 PSMB3 RPS3A RNF7 GRM4 UBB SLC3A1 LAMTOR2 XRCC5 COG7 PSMA7 LHB PIP4P1 UBE2A F2 PFN1 H4C14 CENPA BBS4 TP53 H4C5 PAK2 STEAP3 MTF1 CEP76 SAP130 SOX4 PSMA5 TCN2 TAF10 PLEKHG5 RPL34 MAPK11 ADRB2 F8 COL21A1 PCGF2 H2BC15 COL6A5 BLM MT-ND1 KIF4B DOCK2 H2AC4 RPL11 TUBA4A HLA-DRB4 RBM8A
Column: medi-104-e44002-s001.xlsx-Supplementary_table_6-Gene_113

Genes (146): ARHGEF18 CD14 H3C7 TXNL4A PI4KB CYP4A22 GNRH1 UBE2D3 TAC3 USP16 POLK H3C1 HLA-C RPL37 SLC40A1 STRN CCNA1 WNT3A H2AC19 YWHAE YWHAG RPS28 PIAS2 CTSH APOBEC3H CBLB MT-ATP6 MX1 RAC3 MCM8 BLNK UBC GOT2 PSMD5 RBBP6 NDUFB8 CBL AKT1 BCHE H3C8 RPL17 CSNK1D TUBA8 PHYKPL UBB NMNAT2 H2AC8 ORC5 UHMK1 KRT14 FZR1 CKAP5 CAMK4 VPS53 EME2 H2AC4 CHST6 BAX SLC9A1 MRPS25 PLA2G6 BCL2L11 UBA52 PHC3 PEX13 CAP1 GPS1 GPC5 VPS37C YWHAH H2BC12L FGF23 CDC26 RPLP0 PSMA3 PSMD14 DENND4B GPR18 KRTAP15-1 OPN5 PSG9 NFKBIA MUC16 LCK ST3GAL3 DMAC2L CACNA2D4 SLC52A2 BMP4 GAB1 PSMD2 OR11H6 GLYAT HLA-DPA1 TIGAR H3C14 KCNIP1 FOS PRKACG RAC1 SIN3A SERPINA3 IRF7 PSMD6 KRAS WNT1 RPSA ANO7 HTR2B ERLIN2 PSMD13 NFKB2 CSNK2A1 PML ITGB3BP LMAN2 DCAF7 ACOX2 CEP192 PICK1 NUF2 XRCC4 RHOD MED15 CEACAM1 ARTN PSMB9 SPRR2E SRM PRKACB H2AJ OR3A3 PPP2R1A GRIA1 SNRPB AEBP2 MMP7 NCOR2 POLD4 BRD7 TP53I3 PENK HLA-DRB4 ARFRP1 RPS3 ITGA1
Column: medi-104-e44002-s001.xlsx-Supplementary_table_6-Gene_114

Genes (148): DUSP1 ACOT11 PSMA8 H2AB1 TAF10 REPS2 RPL41 PPP2R5C TPK1 HLA-DPA1 AP2A2 UBE2K BMP2 GRK4 PIP5K1A KRTAP13-4 NPFFR1 TRAPPC1 CHML PSMC3 PIK3R2 PSMD14 KIF4B PAPPA GORASP2 RPS8 EDNRB CYFIP1 SNRPB2 CDK1 PRKAR2A HMGB1 MAT1A ERCC4 RANBP2 MAGI2 ERF ATP6V1B2 NET1 CANX ANAPC1 KIF3B ARHGEF17 SLC39A8 H4C4 PSMB7 SLC16A8 OR4K17 PMS2 HS6ST3 ATP8B4 PNOC H2AJ RPL9 WWP1 PROS1 RPS27A SLC39A4 RPL3 IFNB1 GALNT1 MED1 GGT5 ATF2 H2BC5 H4C15 PGM1 KNTC1 KIF2C MT-CO3 ZDHHC7 H2AC18 DCP1A MCOLN1 POLR2G RPS13 BLNK DGAT1 GRIA4 APBB1IP A2M POLE AKAP13 PSMB2 PSMB11 UBB NHP2 MAPK10 IL11 MUC6 CHCHD4 PSME2 LRP8 TXNRD1 EGF CBX8 NUP42 PPIA CXCL6 PTGIR FBXW7 PRCC EFNB1 VRK1 AKT2 RAC2 CAMK1 CEP131 HS3ST3B1 FGF23 CACNA1C CBX2 MYL9 CTH LIPN PSMB6 LY96 PSMD12 FAU PSMC5 FASN LILRB3 PSMD10 POM121C RAF1 H4C16 H4C1 FGG COPB2 RPL27 CENPS IFNAR2 MUC16 RPL36A SEC13 PTPN2 RNF128 H2AC4 VCP ZFPM2 HLA-DQB2 PSMB3 KCNJ14 GLS COX11 SOX9 SLC25A6 SMARCC2
Column: medi-104-e44002-s001.xlsx-Supplementary_table_6-Gene_115

Genes (144): KRTAP19-5 CHD1 NCOA6 UBB RPL10 NHLRC2 GNAI2 VDAC3 SLC26A4 KIF2C HDAC1 CBX4 SLC38A2 FEN1 PLEKHG5 H4C1 ASB3 PTCD3 CAPN12 PTH1R CHMP4B TFAP2C ARF1 UBC MMP9 CDK6 TUBB6 PAK5 PELI1 H4C15 ACSS1 PSMA5 VAV3 RNF114 HLA-DQB2 JAK2 PKMYT1 GDF5 WEE1 POLA1 TMED10 RDH16 H4C6 PLK4 IDH3A DNM2 NME7 CBL PLPPR2 PRKAA2 KIF4A KANSL2 WNT1 GGT1 SOD3 NCKIPSD HPN NUP98 DDB2 B4GALT5 PSMA8 SGO1 ENPP1 H4C12 HYAL3 TIMP3 KCNJ16 TUBA4B ARHGAP1 HLA-DQA2 CCL21 SLCO1C1 PANK4 PSMC3 KCNE4 RBFOX1 IFNGR2 H2BC12 HNRNPR PSMD4 AGMAT RPS18 OPRL1 CACNB4 FGA PSMD13 FGFR1 SF3B4 KIF5B CX3CR1 DHX37 FABP6 TUBA4A H4C9 MUC1 GAS6 TWIST2 ZMAT5 RMI2 POLM OR10H4 DKK2 SELL DGKZ PSMB6 PLCG2 PRKAG3 DYNC1LI1 INMT UBE2N PSMF1 LIPK PIP4K2C NMT1 NUP85 NR4A2 CEBPB TEK HLA-E PPP1CC CSF3R COX20 H3C15 DCUN1D5 PSMD2 RPS9 H4C2 GNB2 RPL39L PCYT2 PSMC1 TMED9 GINS3 TREM2 H4C14 PARVB ATP6V0D2 MKKS RPS4Y2 GDI1 EXT1 ALMS1 GRPEL2 GSDMD
Column: medi-104-e44002-s001.xlsx-Supplementary_table_6-Gene_116

Genes (147): H3C10 ADAR MCM7 SREBF2 SLC38A4 KRTAP23-1 GNG12 OR7G1 CPB2 SETD1B MOV10 CDK2 CDC20 NPBWR2 PDGFB NUF2 PTPN11 ST3GAL3 GTF2H1 COX7A2L NCR2 ESR2 ARPC3 FGB GALNT2 GNB4 TNRC6C RHNO1 LIPJ H3C7 HCRTR2 CSF1 SLC38A9 PSMB5 GLS2 BDKRB2 CLDN4 BGN KCNK13 WIF1 DNAJC8 NRCAM AURKA VWF GOLGB1 MTR H2AC14 NKIRAS1 SRD5A3 GATAD2A PHF5A IL12RB1 LAMTOR2 RANBP2 CHP1 CYP2U1 FBXO11 MFN1 GPAT2 BTRC NRGN HLA-DQA2 HLA-G ARPC1B POLE CAMLG MRPL35 APPL1 SLC25A1 STAG2 H4C1 SEM1 FLNA PLK4 CD207 RPL7 XPC MMP24 CARD11 DNAJC2 USP26 RPS21 PSMD4 DYNC1I1 PSMD13 CDK9 H4C2 RPS28 H2BC14 KCNK4 RPS14 PSEN2 ELOVL6 DYNLRB1 STOM ERCC6L TUBB3 KBTBD7 SYT9 SNRPG OR51B6 RPL17 COG4 DUSP1 ASAH1 RPP38 GPR18 DAGLA BPIFB2 BICD2 SDHD PRSS1 HDAC3 PPP2R1A H2AC19 SLC26A3 PSMB9 H2BC17 PSMB6 A2M DENND6B APOA2 LDHC PSMB2 PDCD6IP ATP6V0A4 UBA52 NPHP1 ABL2 H4C6 PLCB3 KAT5 ARAF RPS27 RBM14 CENPC H2BC15 MYL12A PSMA7 MAPKAPK2 H4C14 PSMF1 MBOAT2 PPIA CRYAB COL18A1 PSMB4
Column: medi-104-e44002-s001.xlsx-Supplementary_table_6-Gene_117

Genes (142): STARD5 HSPA8 H4C2 HLCS CAPNS1 MDM2 PSMB7 NOTUM LHX9 MGAT3 HPGDS CDKN1B MMP3 RPS4Y2 DYNC1LI1 AGRN H2BC3 TUBAL3 SMUG1 MAN2B1 YWHAH CNOT3 ANAPC7 ITCH NAXD CALM1 PSMB4 COPG2 KRTAP21-1 PEX2 PSMD8 VTI1B H2BC15 ATF2 NTSR2 PSMA8 TEK LAMB1 SLC8A1 TRMU GTF2A2 MLST8 HLA-F H4C12 MYD88 NUP214 PSMA6 JUN PSMD9 SPTBN2 C3 RPL7A ADCY9 CAMK2G PLCG2 SEC61G BLZF1 ADAP1 CEP250 PPP2R3B RPL36A MMP1 CD47 CLIP1 RPL10L PSMD4 RBCK1 RPS27A PLA2G3 TRIB3 CD36 H3C10 RAD9A PSMD1 GUCY1A2 APC MON1B HLA-DOB ITGB3 TUBB4B H3C6 SLC15A4 LDHAL6A ETNK2 DUSP4 KIF7 TOP3A TMPRSS6 CARD9 UBB MCCC1 PSEN1 H2AC4 KIF18B SNRNP200 UBE2V1 TBK1 PSMC2 ALG12 ITPR3 POM121 ABCC6 OR4L1 DENND1C RPL30 EMD COPS4 SENP1 RHOG PSMA5 RNF19B RELA PRKCA KMO PSMB9 AKT3 H2BC12L CETN2 GRK2 PLA2G4E NUP205 H2AZ2 PIK3R2 FAM3C H2BC5 ARF1 H2BC17 NDUFS3 RPS7 NCOA2 GTF2H5 EPB41L5 AGO3 RXRB PTGER2 IFNB1 LHCGR CDCA5 KRT40 SLC26A2 FZD1 LAMA1
Column: medi-104-e44002-s001.xlsx-Supplementary_table_6-Gene_118

Genes (142): DIAPH1 PSMD8 KEAP1 GPC6 LIG4 PRELP UBE2N KAT5 H2BC1 HPGD HNRNPH2 CDT1 NSMCE2 LAMB3 HLA-B H2AC12 NEK2 MTAP PTPN4 TUBB4B SLC16A1 GNG5 COPB1 POLR2D RELA CYP7B1 GLUL ARID3A USP45 ATP5MG PSMB8 KBTBD7 SUZ12 FBXO2 RPL17 VPS54 SERPINA1 KRTAP21-2 CTSK PSMB2 KRT25 HSP90AA1 KDR RPS27A PSMD12 FXN CENPP PIK3R3 PHC3 COL4A1 H3C10 CXCL9 SRC CXCL10 PSME1 H2BC12L PLA2G2A TUBA1A PSME2 NCBP1 PRMT5 GRIA1 CNIH2 S1PR4 SCN3A DHFR NKX2-5 RPL36AL H3C6 OR4K13 DNM3 H2AC19 RPS25 FGF6 CENPI GLS UTP14A HERC2 BGLAP H4C8 FLT3 FXYD4 OPRL1 PSMB4 RPP30 RPL38 B4GALT3 IKBKG TP73 TLE3 H2BC5 AGFG1 PSMC2 P4HB PPP2R5C CAV1 CENPC ING5 ITPK1 RPS2 GTF2H3 AURKB NME7 RETN CUL4A RAB12 PLEKHA6 ERAL1 HCK PDXK NR1D1 UGT1A9 HLA-DMB TSC2 EIF4A1 GNG3 TUBB8 TF RGS18 CYP2D6 H2AJ NAT2 H2BC14 IRAK1 PRKCG HDAC8 H3C8 OMD DNAJB6 CD47 SLC7A1 USP30 H4C5 ARHGDIB JMJD1C AP2A1 HAUS6 ANAPC15 USP24 CD63 MT-ATP8 PSMD10
Column: medi-104-e44002-s001.xlsx-Supplementary_table_6-Gene_119

Genes (138): RCC2 SPINK9 RAB21 REC8 JAK1 H2BC11 PRKAG3 PSMC3 EGFR BANF1 GEN1 KLC2 H4C15 MAP3K7 RPS27A FIP1L1 NCOR1 MPDU1 HMGA1 NUP107 ING2 SCN5A PSMB10 PRIM1 TUBA1C LSM8 H4C8 DCAF5 HECTD3 DUSP4 GGA2 CHSY3 CRKL SLC17A6 H2AC8 RAC1 RPL4 PSMD1 MAPK3 HLA-A ARHGEF7 FLNA KIF19 GNG13 IDUA PSMA1 CXCL11 ELOVL7 DFFA CEP78 PSMC6 HDAC1 TRAPPC10 FGF20 PSMB3 H4C1 HSPB1 SRC NUP98 FLAD1 OR2M5 CDCA5 ITPR1 CCR7 CDKN1B ATP5MF DYNC1H1 SIGIRR CHST6 LCE4A H2AB1 TUBA4B RRP1 NCOA2 H4C13 COL14A1 NPBWR2 USF1 FZD4 ARHGEF37 DAP3 RAB5A LOXL1 PDGFA UBC IRAK4 RTEL1 RBBP4 SAA1 PMPCA SBF1 MAF1 RPS4Y2 H4C12 AMTN SEPTIN7 SEC13 DYNC2I1 INCENP TPX2 ARG1 SLC7A7 DHCR7 TK1 RHPN2 NSL1 UGT2B4 CFHR2 PLA2G2E ADCY8 DENND1B NPFF RPL32 FBXO6 NDUFV1 CREB1 SERPINA4 SLC39A5 CBX2 MET CEBPE PIK3CG DYNC1LI1 RAB1B PSMD12 CHRND THOC1 FBXL19 TNFRSF10D PDCD11 PAGR1 CD24 GPI CACNA2D1 OR4F21 NFS1 ATXN7 PSMD10
Column: medi-104-e44002-s001.xlsx-Supplementary_table_6-Gene_120

Genes (135): DDX46 RPS3 NUP93 PSMB3 SRC GTF2B PAPSS2 SLIT2 DSN1 LARS1 INPP5E NCAN PSMD13 H3C11 CENPF MUC6 IGF1R KCNJ12 TUBB6 CDC34 MAPK3 HEMK2 LAMTOR2 RPA3 PSMA3 EXO1 TIMP1 H3C8 CTRC NUP205 H4C4 CHD3 CXCL8 EDNRA RPL8 TGM1 H4C2 TTN STX4 RUNX1 WNT2 CHKB SLC24A4 RMI1 SLC8A3 SLC1A3 SPN LPAR6 NCF2 MAPK14 ACSL6 CD33 BTC AGER GBP2 SLC5A8 SPTBN4 RAC1 KRT6A H3-3B AFP NDUFB8 WDR83 RPL15 E2F6 RASAL1 CD247 PSMD9 DCTN2 LIPI SMARCA4 C3 UBE2C LMNA H2BC14 RNF146 SMARCA2 MEF2C CTSO TLR10 SLC5A7 NET1 XRCC3 TBC1D3 OR4K5 H4C14 DAD1 GRIP1 RPA4 FBXL12 COMMD4 H2AC15 PLCG2 H4C8 GOLGA4 DYNC1H1 RPL27A PSMD6 ATP5PO RNGTT RAB3IP TUBA3C USP15 ATP6V1G3 OSM ATP5PD ARV1 SNRPN SKA2 H2BC1 GRB10 PIK3CA CHMP6 PSMD2 COL4A5 PRKCG MMP1 PSAP PPP1R13B LCE2A PSMD4 UBB H4C15 CARM1 ARHGAP30 CCNA2 OSBPL10 MTA1 SGO1 RTP3 PSME1 DLST GINS1 HDAC8 DGKB
Column: medi-104-e44002-s001.xlsx-Supplementary_table_6-Gene_121

Paper: PMC12384828 (part 12 of 21)
